Source: Rummagene, which extracts columns of genes from supplementary tables. Genes are given as human symbols even where the study used another organism, and not in the table's order.

Genes (9): RPS6KA3, NFE2L2, JAK1, KEAP1, TP53, ARID2, ARID1A, AXIN1, CTNNB1
Column: v1.xml-Table_1-Gene_or_Locus

Paper: PMC13806102
